Paper: PMC4378326
Source: Rummagene, which extracts columns of genes from supplementary tables. Genes are given as human symbols even where the study used another organism, and not in the table's order.

Column: BMRI2015-735689.nxml--Network_rank
Caption: Supplementary Material available online at http://dx.doi.org/10.1155/2015/735689. The top 5 survival-associated subnetworks are summarized in **Table 1**  Top 5 survival-associated subnetworks in ovarian cancer1ANGPTL3CTNNBL1EDIL3ITGAVITGB8PDGFRASH3D19SPP12CDK4ENOX1FCHO1GFI1KCTD15RHPN2RUNX1T1SMURF1TGFBR1TGFBR2TRIM27ZBTB163C6orf62CCDC53LUC7L2NDUFA4L2NSFPARK2RAD1SVILUBR14CD44DAB2DOCK1ELMO1ELMO2LCKPACSIN1RNF5SH3BP2WASF25AZGP1
Genes (40): ANGPTL3, AZGP1, C6orf62, CD44, CDK4, COXFA4L2, CTNNBL1, DAB2, DOCK1, EDIL3, ELMO1, ELMO2, ENOX1, FCHO1, GFI1, ITGAV, ITGB8, KCTD15, LCK, LUC7L2, NSF, PACSIN1, PDGFRA, PRKN, RAD1, RHPN2, RNF5, RUNX1T1, SH3BP2, SH3D19, SMURF1, SPP1, SVIL, TGFBR1, TGFBR2, TRIM27, UBR1, WASF2, WASHC3, ZBTB16
